Source: Rummagene, which extracts columns of genes from supplementary tables. Genes are given as human symbols even where the study used another organism, and not in the table's order.

Genes (13): DBP GABRA1 GABRA2 GABRA3 GABRA4 GABRA5 GABRA6 GABRB3 GABRG2 GAPDH NR1D1 PER1 UGT1A9
Column: fnmol-18-1567453.nxml-Table_2-RNA_primer

Paper: PMC11999936
